Source: Rummagene, which extracts columns of genes from supplementary tables. Genes are given as human symbols even where the study used another organism, and not in the table's order.

Genes (892): A4GALT, ABL1, ABRAXAS1, ACSF2, ACVR1, ADAMTS6, ADGRG7, AEN, AGAP3, AGK, AGO2, AK8, AKAP8, AKT1, AKT2, AKT3, ALDH3A2, ALK, ALOX12B, AMER1, AMPH, ANK3, ANKRD11, AP3M2, APC, AR, ARAF, ARC, ARFRP1, ARHGAP12, ARID1A, ARID1B, ARID2, ARID3A, ARID5B, ARL6IP6, ARMH4, ASXL1, ASXL2, ATF1, ATM, ATP1A2, ATR, ATRX, AURKA, AURKB, AXIN1, AXIN2, AXL, AZIN1, B2M, BABAM1, BAIAP2, BAP1, BARD1, BBC3, BCAN, BCAS1, BCL10, BCL11B, BCL2, BCL2L1, BCL2L11, BCL6, BCOR, BCR, BIRC3, BLM, BMAL2, BMP7, BMPR1A, BNC2, BRAF, BRCA1, BRCA2, BRD4, BRIP1, BTK, C1QL1, CA10, CA8, CACNA2D4, CADM2, CADM3, CALR, CAMK2D, CAMK4, CAMTA1, CAPZA2, CARD11, CARM1, CASP8, CBARP, CBFB, CBL, CBX5, CCDC186, CCDC30, CCDC32, CCDC6, CCND1, CCND2, CCND3, CCNE1, CCNQ, CD274, CD276, CD47, CD74, CD79A, CD79B, CDC42, CDC73, CDCA8, CDH1, CDH11, CDH15, CDH18, CDH4, CDIN1, CDK12, CDK4, CDK6, CDK8, CDKN1A, CDKN1B, CDKN2A, CDKN2B, CDKN2C, CDYL, CEBPA, CENPA, CEP295, CFAP263, CHEK1, CHEK2, CHRNB3, CIC, CLHC1, CLIP1, CLSPN, CLTC, CNOT2, CNTN1, CNTNAP2, CNTNAP4, COL11A1, COL11A2, COMP, COP1, CREBBP, CREM, CRKL, CRLF2, CSAD, CSDE1, CSF1R, CSF3R, CSMD1, CSNK1G2, CSNK2A1, CSRNP2, CTCF, CTLA4, CTNNB1, CTTNBP2, CUBN, CUL3, CXCR4, CYLD, CYRIA, CYSLTR2, DAOA, DAXX, DAZAP2, DCBLD1, DCTN1, DCUN1D1, DDAH1, DDR2, DDX10, DEPDC7, DERA, DICER1, DIS3, DKK1, DMRT2, DNAAF9, DNAH14, DNAH2, DNAJB1, DNMT1, DNMT3A, DNMT3B, DOCK1, DOCK7, DOT1L, DRC9, DROSHA, DUSP26, DUSP4, DYM, DYRK1A, DYSF, E2F3, EED, EFCAB11, EFNB1, EGFL7, EGFR, EIF1AX, EIF3H, EIF4A2, EIF4E, ELF3, ELOC, EMID1, EML4, ENSA, EP300, EPAS1, EPCAM, EPHA3, EPHA5, EPHA7, EPHB1, EPS15, ERBB2, ERBB3, ERBB4, ERC1, ERCC2, ERCC3, ERCC4, ERCC5, ERCC6, ERF, ERG, ERRFI1, ESR1, ETV1, ETV6, EWSR1, EYA1, EYS, EZH1, EZH2, EZR, F11, F11R, FAM135B, FAM149B1, FAM234B, FANCA, FANCC, FAT1, FBRSL1, FBXL7, FBXO31, FBXO33, FBXW7, FCAR, FER1L6, FERMT1, FGF19, FGF3, FGF4, FGFR1, FGFR2, FGFR3, FGFR4, FH, FLCN, FLG2, FLT1, FLT3, FLT4, FNDC3B, FOXA1, FOXK1, FOXL2, FOXO1, FOXP1, FOXP2, FSTL4, FUBP1, FUBP3, FYB1, FYN, GALNT11, GALR1, GAST, GATA1, GATA2, GATA3, GCC2, GDPD5, GHR, GJD3, GLI1, GLYATL2, GNA11, GNAI1, GNAQ, GNAS, GNB3, GNB4, GNG7, GOPC, GPAM, GPR160, GPRC5C, GPS2, GPX5, GRB7, GREM1, GRIN2A, GRIPAP1, GRK3, GSK3A, GSK3B, GUCA1C, H1-2, H2BC5, H3-3A, H3-3B, H3-4, H3-5, H3C1, H3C10, H3C11, H3C12, H3C13, H3C14, H3C2, H3C3, H3C4, H3C6, H3C7, H3C8, H4C8, HAPLN1, HAUS8, HCCS, HCN1, HDAC4, HDAC5, HDAC6, HGF, HIVEP3, HLA-A, HLA-B, HMBOX1, HMGA2, HNF1A, HNRNPUL1, HOXB13, HRAS, HTR7, ICAM3, ICOSLG, ID3, IDH1, IDH2, IDI2, IFNGR1, IGF1, IGF1R, IGF2, IGHMBP2, IGSF3, IKBKE, IKZF1, IKZF3, IKZF4, IL10, IL33R, IL7R, INHA, INHBA, INPP4A, INPP4B, INPPL1, INS-IGF2, INSR, INSRR, IPO8, IRAG2, IRF4, IRS1, IRS2, ITFG1, IZUMO3, JAK1, JAK2, JAK3, JUN, KANSL1, KANSL2, KCNA1, KCNA5, KCNMB3, KDM5A, KDM5C, KDM6A, KDR, KEAP1, KIF13A, KIF3A, KIF5B, KIT, KLF4, KLF8, KMT2A, KMT2B, KMT2C, KMT2D, KMT5A, KNSTRN, KRAS, KRT6A, LANCL2, LARP4B, LATS1, LATS2, LDLR, LITAF, LLPH, LMO1, LRIG3, LRRC24, LRRC8B, LYN, LZTR1, MAFB, MAK, MALT1, MAP2K1, MAP2K2, MAP2K4, MAP3K1, MAP3K13, MAP3K14, MAP4, MAPK1, MAPK3, MAPKAP1, MARK4, MAX, MBD3, MBIP, MCF2L2, MCL1, MDC1, MDM2, MDM4, MED12, MEF2B, MEMO1, MEN1, MESP2, MET, MGA, MGAT4C, MIDN, MITF, MLH1, MLN, MMP16, MPL, MPRIP, MRE11, MRPL36, MRPS30, MRPS6, MSH2, MSH3, MSH4, MSH6, MSI1, MSI2, MSL3, MST1, MST1R, MTAP, MTHFS, MTMR3, MTOR, MUTYH, MYC, MYCL, MYCN, MYD88, MYH14, MYH15, MYH9, MYO3B, MYOD1, MYOM1, MYRIP, MYT1, MZF1, NAB2, NAV1, NBN, NBPF20, NCOA3, NCOA4, NCOR1, NDUFAF6, NEDD1, NEGR1, NELFA, NEUROD2, NF1, NF2, NFE2L2, NFKBIA, NKAIN1, NKX2-1, NKX2-8, NKX3-1, NLRC3, NOCT, NOS1AP, NOTCH1, NOTCH2, NOTCH3, NOTCH4, NPM1, NPTX2, NPW, NRAS, NRG1, NRG3, NSD1, NSD2, NSD3, NTHL1, NTNG1, NTRK1, NTRK2, NTRK3, NUF2, NUMBL, NUP107, NUP93, OBSL1, OLIG2, ONECUT1, OSGIN2, OXSR1, P2RY8, PAK1, PAK5, PALB2, PARP1, PARP12, PAX5, PBDC1, PBRM1, PCBP3, PDCD1, PDCD1LG2, PDE4B, PDGFRA, PDGFRB, PDPK1, PEPD, PGR, PHF7, PHOX2B, PIGL, PIK3C2G, PIK3C3, PIK3CA, PIK3CB, PIK3CD, PIK3CG, PIK3R1, PIK3R2, PIK3R3, PIM1, PJA2, PKD1, PLAG1, PLCG2, PLEKHG4B, PLEKHG7, PLEKHH2, PLK2, PLPP2, PLXNA2, PMAIP1, PMS1, PMS2, PNRC1, POLD1, POLE, POM121L12, POU1F1, POU3F4, PPARG, PPDPFL, PPM1D, PPOX, PPP1R21, PPP1R9A, PPP2CA, PPP2R1A, PPP4R2, PPP6C, PRAG1, PRDM1, PRDM14, PRELID2, PREX2, PRIM2, PRKAG1, PRKAR1A, PRKAR2A, PRKCE, PRKCI, PRKD1, PRKN, PRSS57, PSMD14, PTCH1, PTEN, PTP4A1, PTPN11, PTPRD, PTPRG, PTPRR, PTPRS, PTPRT, PXN, RAB35, RAB5C, RAB8A, RAC1, RAC2, RAD21, RAD50, RAD51, RAD51B, RAD51C, RAD51D, RAD52, RAD54L, RAF1, RALGAPB, RAP1GDS1, RARA, RASA1, RASAL3, RASD2, RASGEF1C, RASSF4, RB1, RBFOX1, RBM10, RBPJL, RBPMS, RC3H1, RECQL, RECQL4, REL, RELA, RELCH, RERE, RET, RGL1, RGS2, RHEB, RHOA, RHPN2, RICTOR, RIT1, RNF43, ROS1, RPGRIP1L, RPL27, RPS6KA4, RPS6KB2, RPTOR, RRAGC, RRAS, RRAS2, RTEL1, RTF1, RUNX1, RXRA, RYBP, S100B, S1PR5, SALL1, SCARA3, SDC4, SDHA, SDHAF2, SDHB, SDHC, SDHD, SEC16A, SEPTIN12, SERPINE2, SESN1, SESN2, SESN3, SETD2, SF3B1, SH2B3, SH2D1A, SHC1, SHC2, SHOC2, SHQ1, SIPA1L3, SIRT2, SLC16A7, SLC1A1, SLC1A2, SLC24A3, SLC34A1, SLC34A2, SLC38A7, SLC3A2, SLC46A3, SLC6A17, SLCO1A2, SLIT3, SLX4, SMAD2, SMAD3, SMAD4, SMARCA4, SMARCB1, SMARCD1, SMIM14, SMO, SMYD3, SND1, SNTB1, SOCS1, SOS1, SOX17, SOX2, SOX9, SP2, SPACA7, SPATA18, SPATA31F1, SPEN, SPG11, SPINT2, SPINT4, SPOP, SPRED1, SPTLC3, SQSTM1, SRC, SRGAP1, SRP19, SRRM4, SRSF2, SSBP4, ST7, STAC2, STAG2, STAT3, STAT5A, STAT5B, STAT6, STAU1, STIP1, STK11, STK40, STRN, SUCLG2, SUFU, SUGT1, SUZ12, SYK, SYNGR3, SYNPR, TAC1, TACC1, TACC3, TANGO6, TAOK1, TAP1, TAP2, TAS2R10, TBC1D22B, TBX3, TCF3, TCF7L2, TEF, TEK, TENM4, TENT5C, TERT, TET1, TET2, TFG, TG, TGFBR1, TGFBR2, THOC3, TIMM23B, TMEM116, TMEM127, TMEM25, TMEM253, TMEM65, TMPRSS2, TMPRSS9, TNFAIP3, TNFRSF14, TNKS, TNS3, TOP1, TP53, TP53BP1, TP53TG3B, TP63, TPM1, TPM3, TPPP, TRAF2, TRAF7, TRHR, TRIM24, TRIM51, TRIM62, TRMT1, TRMT1L, TRPS1, TSC1, TSC2, TSHR, TSNARE1, TTC27, TTC28, TUSC1, U2AF1, UBA2, UNC13D, UNCX, UNK, UPF1, VANGL2, VEGFA, VGLL2, VHL, VOPP1, VSTM1, VTCN1, WDR88, WHR1, WIZ, WNK3, WNT10B, WNT2, WNT3, WT1, WWOX, WWTR1, XIAP, XKR4, XPO1, XRCC2, YAP1, YES1, YPEL5, ZBP1, ZC3HAV1, ZCCHC7, ZFHX3, ZFP30, ZFPM2, ZMAT3, ZMAT4, ZNF157, ZNF316, ZNF335, ZNF536, ZNF621, ZNF791, ZRSR2, ZSCAN20
Column: sj-xlsx-1-ccx-10.1177_10732748251325587.xlsx-Sheet1-Gene

Paper: PMC11938876
